Gene lists read by software from the paper's tables and supplementary files (Rummagene). Names were converted to human gene symbols, whatever the organism studied; row order is not kept.

Genes (235): ASH2L, DNAJC5, PHPT1, SORBS3, TMEM51, NCALD, EIF4E, SH3GLB2, SLC25A10, ANO10, ATG5, EVL, TMEM126A, MOGAT2, SLC25A12, GFM1, RAB1A, ARL5B, CLTA, PDIK1L, NOP58, CIAO1, PYM1, SLC30A5, PRSS16, TMED1, USPL1, SNAP23, FKBPL, BSG, SPSB1, SRPRA, TRIM16, BOP1, PRPF4, NSUN4, LSM12, DDX6, STK25, IMPACT, NSMCE1, ARF5, DNAJA3, MAD2L2, GMDS, ERI1, SLC35F2, RBM39, MIDN, CUX1, RBM4, CDKAL1, ACADM, POLR2B, TBCB, WDR45B, IMPDH2, STK17B, ABHD2, ST3GAL5, LMF2, NELFCD, PGAP2, GTF3C5, SRSF2, EPHA2, WDFY1, OXSR1, ZNF609, DNAJC17, RECQL, AKR1A1, TOB1, TIMM44, POLR3H, GLRX3, TIMM29, TFG, PANK4, AGA, CERS2, ZCCHC8, MADD, ACP1, TMED5, DNAJC11, MCRS1, TNFAIP1, PDHA1, ITPR3, NFYA, MAT2B, NR4A2, PAIP2B, NSUN2, ADIPOR1, ASL, PPCS, MEPCE, ASNSD1, CHRM5, NOP16, PSMD2, TIMM10B, ZWILCH, SELENBP1, DNPEP, FAF2, TRAPPC6B, AP1M2, B4GALT7, RER1, YKT6, YTHDF2, PRMT3, DLGAP4, SLC25A11, MTAP, CDCA2, SNX16, ASF1B, PSAT1, FEM1B, SLC10A7, NUP107, AKIP1, BCKDHB, RANGAP1, SNX2, NUP43, RAP1B, N4BP2L2, PMPCA, LTA4H, RAB7A, PTGS2, XPNPEP1, NECTIN3, POLE2, ACADVL, WIPI2, THOP1, XRCC6, MYG1, GALE, ABHD17C, RARS1, LAP3, DLG3, AAGAB, TRMT13, AMDHD2, PPP1R3A, CALU, PHB2, DNTTIP1, NLRC3, TMEM170A, VAMP4, PLAAT1, PDCD2, WBP11, CSTF2, SFXN2, PDE12, PABPN1, LYSMD1, SOX2, AIMP2, C1QL4, EXOG, FBXO44, BDH2, IFT56, SH3BP5L, PARVA, TSPAN7, GSPT2, FBXL14, TPI1, ADHFE1, C18orf54, CSK, METRNL, SPATA2L, FNTB, PSEN1, TMED9, PRMT7, KDELR3, CCDC51, RAP2B, UQCC1, ZNF484, EXOSC9, ITSN1, SUCLA2, SUFU, KPNA3, COPG2, MLST8, GLOD4, TIPRL, GSR, RBBP6, LMAN1, BRD3, COL3A1, CPEB4, PHGDH, ATP23, HPDL, SLC39A9, ANKRD10, APMAP, NUP85, NUFIP1, NUDCD1, POGLUT3, UBA3, HMBS, ALG3, KIF1B, MON1A, ARFGAP2, C1orf21, PFN2, PTCD3, TENT5C, CYB5R3, PSMG1, NLRP3, CARS1, GPR22, NDUFV1
Column: mmc2.csv--hum_pep_name
Caption: the 300 most hypoxia-induced and hypoxia-repressed genes passing statistical significance criteria (Supplementary Table 1, **Supplementary Table 2**)  Supplementary Table 2Top 300 Hypoxia-Downregulated Genes

Genes (236): SLC39A7, PRKAR1A, SORBS2, MAZ, ARHGAP32, NETO1, TMEM267, BRD2, ZNF385D, RFX4, NUMB, SEMA5B, LPAR3, BAZ2B, TLR2, PIM3, ZNF426, AKAP9, AUTS2, UHRF2, TLE4, SH3BP2, ZCRB1, TRPM6, NRP1, RHO, SCAP, SERP2, SYT2, TRIM39, CELA1, ZNF300, CHRM4, MAPK8, BRD4, WBP1, MICAL2, PLA2G3, KIF4A, GLO1, PDE1A, LTB4R, TCF23, ATF2, MLF1, UCKL1, RNF123, EPN2, AP4B1, GJB1, NPY, CCR5, GABRA5, IRS2, CD2AP, SNCG, TRIM21, CALCRL, MYBPC3, NME8, GRIN1, RNF169, MYOM2, KLF10, CCDC39, UPRT, ZFP57, TEAD1, ANKRD37, UMOD, FAM43B, ANKAR, MLXIPL, IGSF9B, SLC24A2, TRAK1, PTK7, BCL6, CREB3L1, TMEM184B, FBXL3, MYO18A, SLC47A1, SPRED1, MIDN, BICC1, DTNBP1, KIAA1549L, L1TD1, MRC1, PAX6, NCAM2, LY75, NGFR, POU2F2, ZNF385B, PPP1R15A, FAM110B, TBR1, ERC2, OPN5, IGFBP1, CAMK2G, ESRRG, NLRC3, GIT1, QKI, OBSCN, TUT4, BIN1, NFATC3, IGLL1, MICAL3, NLRP12, PRKAA2, NGF, ANO3, KLHL29, NXPH4, SHC3, MUC6, EFNB2, SMC1A, CKMT2, HTR1D, RPGR, IGF2BP2, SAMHD1, CHD9, HSF5, FBF1, INHBB, KCNQ5, CADM3, CGB7, VPS8, KIF1A, FOSL1, PACSIN3, HBZ, CACNA1S, AGRP, PDE11A, LYVE1, GP2, PKNOX2, RNF166, TOX4, EGLN3, CFAP65, FURIN, STAU1, CARMIL2, B4GALT3, SHISAL1, MAPRE3, PCLO, TBC1D22B, TTLL11, TWIST1, PIM1, ATP2A2, NPTX2, RREB1, NPAT, AP2A1, EFCAB5, TRHR, RAP1GAP, TMEM244, CTRL, MYBPC2, WNK1, CRTC3, CABLES1, MSRB3, CACNA2D3, HIPK2, KRT17, NLGN1, CLDN10, NKD2, IMMP1L, MAP7, UGT2A1, PPM1F, ARID4B, NUP58, EPHA2, RGS9, HS3ST1, MUC2, CFAP107, MIPOL1, KLF5, NAP1L4, ZC2HC1C, STAT4, ABI1, ZDBF2, NOS1AP, LRGUK, ZNF827, PDE4D, DACH2, TMEM41B, PAX7, GNAQ, GRIP2, CD244, SELP, RBFOX3, ERC1, DBN1, RBBP6, PAPLN, PTPDC1, PDGFB, CUX2, MYBBP1A, OPCML, SPRED2, ZNF91, DLGAP1, SAR1A, MARK4, TRIM16, KCNJ1, ABLIM1, SSBP3, MTSS2, HMCN1, GFRA1, GAB3, ST8SIA6, DPH6
Column: mmc1.csv--hum_pep_name
Caption: transcripts measured, including the 300 most hypoxia-induced and hypoxia-repressed genes passing statistical significance criteria (**Supplementary Table 1**)  Supplementary Table 1Top 300 Hypoxia-Upregulated Genes

Paper: PMC4664676
